Gene lists read by software from the paper's tables and supplementary files (Rummagene). Names were converted to human gene symbols, whatever the organism studied; row order is not kept.

Genes (456): ACADVL, ACAP2, ACAT2, ACE, ACOT8, ACTN1, ACTR1B, ADAM10, ADCY3, ADCY8, ADCY9, ADD3, AGPS, AHSA1, AKAP5, ALDH16A1, ALG5, AMT, ANK2, ARAP2, ARFGEF2, ARHGAP1, ARHGAP12, ARHGAP21, ARHGAP44, ARHGEF2, ARL3, ASAP1, ATE1, ATG2B, ATG7, ATIC, ATL1, ATP1B3, AVL9, B4GAT1, BAD, BASP1, BCAT2, BCHE, BEGAIN, BIN1, BTF3L4, CACNA2D1, CACNA2D2, CALB2, CALU, CAP2, CAPG, CARM1, CASP7, CCDC134, CCDC136, CCDC6, CCDC9, CD2AP, CD40, CD82, CDC23, CDH13, CDK5RAP3, CEP170, CEP170B, CERS4, CGREF1, CHMP1A, CHN1, CHORDC1, CHUK, CISD2, CLCN3, COBL, COG7, COPG1, CORO1A, CORO7, COX11, CPD, CPNE7, CRAT, CRELD2, CSDC2, CSDE1, CSE1L, CTH, CTNND1, CTSF, CTTN, CTTNBP2, CTU2, CUL2, CUL3, CUL7, CUL9, CWF19L1, CXADR, DCC, DDHD2, DECR2, DEPTOR, DGKI, DIP2B, DLST, DNAJA4, DNAJB4, DNAJC19, DOC2A, DOCK4, DPYSL4, DPYSL5, DST, DSTYK, DTNBP1, DUSP3, DYNC1I2, DYNLL1, EGFR, EIF4E2, EIF4G3, EIF5B, ELAC2, ELP2, ENAH, ENDOG, EPHB2, EPHB6, EPPK1, ERCC2, ERLEC1, ERLIN1, EVI5, EWSR1, EXD2, FAHD2B, FAM114A2, FAM120B, FAM177A1, FAM81A, FARS2, FASTKD4, FCGRT, FH, FLCN, FLOT2, FYN, GALC, GALK1, GAPDH, GAPVD1, GATC, GC, GDI2, GGH, GGT7, GLB1, GLMN, GLS, GNL3, GNPDA2, GNS, GOLGA3, GOPC, GOSR1, GPM6A, GPRC5B, GPSM1, GRIK2, GRM1, GRN, GRPEL1, GSTK1, GTF2I, HABP4, HADHA, HAGH, HARS2, HDDC3, HDGF, HECW2, HIBADH, HMOX2, HOMER1, HP1BP3, HSPA12A, HSPD1, HSPE1, HYPK, IARS2, IGFBP2, INPP4A, IPO9, IRF3, ISLR, ISOC1, ISYNA1, ITGAM, ITIH3, KCTD10, KCTD2, KCTD21, KCTD7, KDSR, KHK, KIAA1549, KIF2A, KIF5A, KPNA2, LGALS3, LIMA1, LINGO1, LMAN2L, LNPEP, LRP4, LRSAM1, LSM1, LY6H, LYRM4, LYZ, MAGI1, MAN2A2, MAP1LC3A, MAP2K5, MAPRE3, MAPT, MBLAC2, MDH1, ME1, METTL14, MGARP, MGST1, MIMS2, MKRN1, MMAB, MMS19, MOBP, MOGS, MRPL48, MSH2, MSH3, MSH6, MTCH2, MTFR1L, MVP, MYO1E, NASP, NAT10, NAV1, NCK1, NCKIPSD, NDUFAF1, NDUFAF7, NDUFS2, NEK4, NFXL1, NGEF, NHERF2, NHLRC2, NIPSNAP1, NOLC1, NOP58, NPC1, NPEPPS, NPM1, NRBF2, NRBP2, NSFL1C, NT5C2, NTM, NTNG1, NUP85, OCIAD1, OLA1, OMG, OPA1, OPA3, OPCML, PABPC1, PACSIN2, PACSIN3, PANK2, PANK4, PBXIP1, PC, PCLO, PCMT1, PDCD10, PDE4B, PDIA3, PDPR, PEA15, PEAK1, PGAM5, PGAP1, PGM2L1, PGM3, PIH1D1, PIK3C2A, PIK3C3, PIK3IP1, PISD, PLCB3, PLCG1, PLEC, PLEKHA2, PLEKHA5, PLXNA4, PMF1, PNMA2, PNPT1, POR, PPFIA3, PPIB, PPIG, PPP1R21, PPP2R2A, PPP3CC, PRDX2, PRDX6, PRKAR2A, PRMT3, PSEN1, PSMA4, PSMB3, PSMB4, PSMD5, PSMG1, PTPRF, RAB11FIP5, RAB18, RAB27B, RAB3IP, RAB5A, RAB5B, RAB6A, RAB7A, RABEP1, RABGAP1, RABGAP1L, RALY, RAP1A, RAP1GAP, RAPGEF2, RASGRF2, RCAN1, RCHY1, RCN2, RIPK2, RMDN3, RPH3A, RPTOR, RRAS2, RTN1, RTN4, SAR1B, SARM1, SCFD1, SCG3, SCLY, SCO1, SDC4, SETD9, SGSM1, SGTA, SIRPA, SIRPB1, SIRT5, SLC25A12, SLC25A17, SLC25A24, SLC25A40, SLC29A2, SLC39A10, SLC8A2, SMCR8, SMG6, SNAP91, SNF8, SNX1, SNX16, SNX17, SNX19, SNX27, SNX32, SOAT1, SORBS3, SPATS2L, SPECC1, SPRY2, SPRYD4, SSB, STARD3, STAT6, STAU1, STBD1, STIP1, STK32C, STK38L, STON2, STX1B, STX4, STX6, STXBP5, SUN2, SZRD1, TAC1, TARS2, TERF2IP, TEX264, TGOLN2, THEM6, THOP1, TKT, TMEM106B, TMEM120A, TMEM120B, TMEM175, TMEM33, TMX1, TP53BP1, TPM1, TPP2, TRAF2, TRAF3, TRAPPC3, TRIM28, TRMT61B, TSFM, TSPAN8, TTYH3, UBE3B, UBQLN4, UBXN2B, UGDH, UMPS, UROS, USP47, UTRN, VAMP4, VCP, VDAC2, VKORC1, VPS4A, WDR18, WDR6, WIPF3, WIPI2, WWP2, XRCC6, YEATS4, YIF1A, YOD1, YWHAE, ZFYVE1, ZFYVE21, ZMAT2, ZZEF1
Column: 41588_2025_2291_MOESM3_ESM.xlsx-Table_S18-Supplementary_Table_18_Protein-protein_interactions_between_causal_proteins_for_each_trait_separately_in_NHW_population

Genes (234): ACADVL, AHSA1, AKAP5, ALDH16A1, ARHGAP44, ATG2B, ATIC, AVL9, B4GAT1, BAD, BASP1, BCHE, CACNA2D1, CACNA2D2, CALB2, CALU, CARM1, CCDC134, CCDC136, CCDC6, CCDC9, CD2AP, CD40, CDC23, CEP170, CERS4, CHMP1A, CHN1, CISD2, COG7, CPD, CRAT, CSDC2, CSDE1, CSE1L, CTNND1, CTSF, CTTN, CTTNBP2, CUL3, CUL7, CUL9, CXADR, DIP2B, DLST, DOC2A, DOCK4, DST, DYNC1I2, EGFR, EIF4E2, EIF5B, ELAC2, ENAH, EPHB2, EPHB6, EPPK1, EWSR1, EXD2, FAM114A2, FAM81A, FARS2, FCGRT, FH, FLOT2, GAPVD1, GC, GDI2, GLB1, GLMN, GLS, GNL3, GNPDA2, GNS, GOPC, GOSR1, GPM6A, GPRC5B, GRM1, GRPEL1, HABP4, HADHA, HAGH, HECW2, HIBADH, HMOX2, HOMER1, HP1BP3, HSPA12A, HSPD1, HSPE1, IARS2, IRF3, ISLR, ISOC1, ITGAM, KCTD10, KCTD2, KCTD21, KDSR, KIF2A, KIF5A, KPNA2, LGALS3, LIMA1, LMAN2L, MAN2A2, MAP1LC3A, MAPRE3, MAPT, METTL14, MGARP, MKRN1, MMS19, MOGS, MRPL48, MSH2, MTCH2, MVP, MYO1E, NASP, NAV1, NCK1, NDUFS2, NEK4, NGEF, NHERF2, NHLRC2, NIPSNAP1, NPC1, NPEPPS, NRBF2, NT5C2, NTM, NTNG1, OPCML, PBXIP1, PCMT1, PDCD10, PDE4B, PDIA3, PDPR, PGAP1, PGM2L1, PIH1D1, PIK3C2A, PIK3C3, PISD, PLCB3, PLCG1, PLEC, PNMA2, PNPT1, PPP1R21, PPP2R2A, PPP3CC, PRDX6, PRKAR2A, PSEN1, PSMA4, PSMB3, PSMB4, PSMD5, PTPRF, RAB27B, RAB3IP, RAB5A, RAB5B, RAB7A, RABGAP1L, RAP1A, RCAN1, RCHY1, RIPK2, RMDN3, RPH3A, RPTOR, RTN4, SAR1B, SCFD1, SGTA, SIRPA, SIRPB1, SLC25A12, SLC25A17, SLC25A40, SLC39A10, SMCR8, SNF8, SNX1, SNX16, SNX17, SNX27, SNX32, SORBS3, STARD3, STAT6, STAU1, STIP1, STK32C, STK38L, STX1B, STX4, SUN2, SZRD1, TERF2IP, TGOLN2, TKT, TMEM106B, TMEM120A, TMEM120B, TMEM175, TMEM33, TRAF2, TRAF3, TRIM28, TSFM, TSPAN8, TTYH3, UBE3B, UBQLN4, UGDH, USP47, UTRN, VAMP4, VCP, WDR6, WIPI2, WWP2, XRCC6, YEATS4, YOD1, YWHAE, ZZEF1
Column: 41588_2025_2291_MOESM3_ESM.xlsx-Table_S18-Unnamed_2

Genes (179): ACADVL, ACTN1, AGPS, AHSA1, ARHGAP21, ARHGEF2, ASAP1, ATIC, ATP1B3, BASP1, CALU, CAPG, CCDC134, CCDC136, CCDC6, CDH13, CEP170, CEP170B, CGREF1, CHMP1A, CPD, CSDE1, CTNND1, CTSF, CTTN, CTTNBP2, CTU2, CUL3, CUL7, CXADR, DDHD2, DGKI, DIP2B, DLST, DNAJA4, DNAJC19, DOCK4, DPYSL4, DPYSL5, DSTYK, DTNBP1, DYNC1I2, DYNLL1, EGFR, EIF4E2, ELP2, ENDOG, EPHB2, EPHB6, ERCC2, EWSR1, EXD2, FAM120B, FASTKD4, FCGRT, FLOT2, FYN, GALC, GAPDH, GAPVD1, GATC, GLS, GNPDA2, GNS, GOPC, GRPEL1, GSTK1, HADHA, HECW2, HP1BP3, HSPD1, HSPE1, IARS2, IPO9, IRF3, ISYNA1, KCTD10, KCTD7, KIF2A, KPNA2, LIMA1, LMAN2L, LNPEP, LSM1, LY6H, MAP1LC3A, MAP2K5, MAPRE3, MAPT, MBLAC2, MDH1, ME1, METTL14, MGARP, MMAB, MMS19, MOBP, MRPL48, MSH2, MTCH2, MVP, NASP, NCK1, NCKIPSD, NEK4, NGEF, NHLRC2, NIPSNAP1, NOP58, NPM1, NTNG1, NUP85, OCIAD1, PABPC1, PANK2, PBXIP1, PCMT1, PDCD10, PDIA3, PIH1D1, PLCB3, PLCG1, PLEKHA5, PLXNA4, PMF1, POR, PPIB, PRDX6, PSMA4, PSMG1, RAB27B, RAB5A, RAB6A, RAB7A, RABEP1, RABGAP1, RABGAP1L, RAPGEF2, RMDN3, RPTOR, RTN4, SAR1B, SARM1, SCO1, SGTA, SIRT5, SLC25A12, SLC25A17, SLC29A2, SMG6, SNX27, SOAT1, SPRY2, STARD3, STAU1, STX1B, STX4, STX6, TARS2, TEX264, TKT, TMEM106B, TRAF2, TRAPPC3, TRIM28, TRMT61B, TSPAN8, UBQLN4, UMPS, USP47, VCP, VDAC2, VKORC1, WDR6, WWP2, YEATS4, YIF1A, YWHAE, ZFYVE21
Column: 41588_2025_2291_MOESM3_ESM.xlsx-Table_S18-Unnamed_3

Genes (151): ACE, ACTR1B, ADCY9, AKAP5, ALDH16A1, AMT, ANK2, ARFGEF2, ARHGEF2, ATG7, ATIC, BTF3L4, CARM1, CCDC6, CD40, CEP170, CEP170B, CHUK, COG7, CORO1A, CRELD2, CSDE1, CTNND1, CTTN, CTTNBP2, CUL2, CUL3, CUL7, CUL9, CXADR, DEPTOR, DLST, DNAJB4, DNAJC19, DOCK4, DPYSL5, DSTYK, DYNLL1, EGFR, EIF4E2, ERLIN1, EWSR1, EXD2, FAM177A1, FARS2, FYN, GAPDH, GAPVD1, GGH, GLS, GOPC, GPRC5B, GRM1, GSTK1, GTF2I, HADHA, HDGF, HECW2, HMOX2, HP1BP3, HSPD1, HSPE1, KCTD10, KHK, KIAA1549, KIF2A, KIF5A, KPNA2, LIMA1, MAGI1, MAPRE3, MAPT, MDH1, METTL14, MGARP, MGST1, MSH2, MSH6, MTCH2, MYO1E, NAV1, NCK1, NDUFAF7, NEK4, NIPSNAP1, NOLC1, NOP58, NPEPPS, NPM1, NSFL1C, NT5C2, NTNG1, NUP85, OMG, PCLO, PCMT1, PDPR, PIH1D1, PLEC, PNPT1, PPFIA3, PPIB, PPP2R2A, PRDX2, PRDX6, PRKAR2A, PSMA4, PSMB3, PSMD5, PTPRF, RAB11FIP5, RAB3IP, RAB5A, RAB6A, RAP1A, RASGRF2, RCHY1, RCN2, RRAS2, SAR1B, SCG3, SDC4, SGTA, SLC25A12, SLC25A24, SMCR8, SNAP91, SNX19, SNX27, SPATS2L, SSB, STAU1, STX1B, STX4, TAC1, TARS2, TGOLN2, TKT, TMEM106B, TMEM33, TRIM28, TRMT61B, TSFM, UBQLN4, UTRN, VCP, WDR18, WIPI2, WWP2, YWHAE, ZMAT2
Column: 41588_2025_2291_MOESM3_ESM.xlsx-Table_S18-Unnamed_4

Genes (124): ACTR1B, ADCY8, ADCY9, ARHGAP12, ASAP1, ATE1, BASP1, BCAT2, CALU, CARM1, CEP170, CHORDC1, CORO1A, CORO7, CPD, CRELD2, CSDE1, CTNND1, CTTNBP2, CUL3, CUL7, CUL9, DCC, DLST, DNAJA4, DOCK4, DPYSL5, DST, DUSP3, DYNC1I2, EGFR, ENDOG, EPHB6, ERCC2, ERLIN1, EWSR1, EXD2, FAHD2B, FAM120B, FCGRT, FLCN, GGH, GLS, GOLGA3, GOPC, HADHA, HECW2, HP1BP3, HSPD1, HSPE1, KCTD10, KIF2A, KPNA2, LGALS3, LRSAM1, MAGI1, MAN2A2, MAPT, MDH1, METTL14, MGARP, MGST1, MIMS2, MRPL48, MSH2, MTCH2, MYO1E, NAV1, NCK1, NCKIPSD, NDUFAF1, NEK4, NHLRC2, NOLC1, NOP58, NSFL1C, PCLO, PEA15, PIH1D1, PIK3IP1, PNPT1, POR, PPP1R21, PRDX2, PRDX6, PRKAR2A, PRMT3, PSMB3, PSMG1, RAB11FIP5, RAB18, RAB6A, RABEP1, RABGAP1, RABGAP1L, RALY, RAPGEF2, RCHY1, RRAS2, RTN4, SCO1, SGSM1, SLC25A12, SLC25A24, SNF8, SNX27, SPECC1, SPRY2, STAU1, STX4, TGOLN2, THEM6, TKT, TMX1, TRIM28, TRMT61B, UBQLN4, UGDH, VCP, VDAC2, WDR6, WWP2, XRCC6, YWHAE
Column: 41588_2025_2291_MOESM3_ESM.xlsx-Table_S18-Unnamed_5

Genes (103): ADAM10, ADCY3, ARHGAP21, ARHGEF2, BASP1, CALU, CAP2, CCDC6, CD82, CEP170, CHN1, COPG1, CSDE1, CTNND1, CUL3, CUL7, CUL9, CXADR, DOCK4, DPYSL5, DSTYK, DYNC1I2, EIF4G3, EIF5B, ENAH, EWSR1, EXD2, FAHD2B, FARS2, FH, FLOT2, GLMN, GOPC, HADHA, HDDC3, HIBADH, HP1BP3, HSPA12A, HSPD1, KIF5A, MAP1LC3A, MAPRE3, MAPT, METTL14, MGARP, MMAB, MRPL48, MSH2, NAV1, NOLC1, NPC1, NPM1, NSFL1C, NTM, NUP85, OLA1, PACSIN2, PACSIN3, PC, PCMT1, PIH1D1, PIK3C2A, PLCB3, PLCG1, POR, PRKAR2A, PSMA4, PSMB3, PSMD5, PSMG1, PTPRF, RAB3IP, RAB5A, RABEP1, RABGAP1, RAP1A, RAPGEF2, RTN1, SAR1B, SIRT5, SLC25A12, SLC25A24, SMCR8, SNAP91, SNX27, SPECC1, SPRYD4, STAU1, TEX264, TGOLN2, TKT, TMEM106B, TMEM33, TMX1, TPP2, TRMT61B, TSFM, UBQLN4, UROS, USP47, VCP, WWP2, YWHAE
Column: 41588_2025_2291_MOESM3_ESM.xlsx-Table_S18-Unnamed_6

Genes (81): ACE, ARFGEF2, ARHGAP12, ARHGEF2, ATG2B, BIN1, BTF3L4, CALU, CARM1, CEP170, CHUK, CLCN3, COPG1, CORO1A, COX11, CSDE1, CTNND1, CTTN, CUL3, CUL7, DOCK4, ELAC2, EWSR1, EXD2, FASTKD4, FH, GDI2, GNL3, GOSR1, HSPD1, KIF2A, KPNA2, LGALS3, LIMA1, MAGI1, MAPRE3, MAPT, ME1, METTL14, MGST1, MRPL48, MSH2, MSH3, NDUFAF1, NGEF, NOLC1, NPM1, NRBP2, PACSIN2, PDCD10, PEA15, PEAK1, PIH1D1, PIK3C2A, PLCG1, PPP2R2A, PRKAR2A, PRMT3, PSMA4, PSMB4, PSMG1, RAB18, RAB6A, RALY, RAP1A, RCHY1, SAR1B, SLC25A12, SLC25A17, SLC8A2, SMCR8, SPECC1, SSB, STBD1, TKT, TSFM, VCP, WIPF3, WWP2, YWHAE, ZMAT2
Column: 41588_2025_2291_MOESM3_ESM.xlsx-Table_S18-Unnamed_7

Genes (62): ADD3, AMT, ASAP1, BEGAIN, CDK5RAP3, COBL, CTNND1, CUL3, CUL7, DNAJB4, DYNC1I2, EWSR1, FYN, GAPDH, GDI2, GOPC, HECW2, HP1BP3, HSPD1, HSPE1, LIMA1, MAGI1, MAP1LC3A, MAPRE3, MAPT, ME1, METTL14, MGST1, MSH2, MSH6, MYO1E, NDUFAF1, NOP58, NPM1, NUP85, OPA1, PACSIN2, PANK2, PCLO, PIH1D1, PLCB3, PNPT1, PPIB, PPP1R21, PPP2R2A, PRKAR2A, PSMA4, PSMB3, PSMG1, RAP1GAP, RCHY1, SAR1B, SCLY, SLC25A17, SPECC1, STXBP5, THOP1, TKT, TP53BP1, TPM1, UBQLN4, WDR6
Column: 41588_2025_2291_MOESM3_ESM.xlsx-Table_S18-Unnamed_8

Genes (55): ACAT2, ARHGAP1, ARHGEF2, ARL3, ASAP1, ATG7, BAD, BASP1, CARM1, CD2AP, CORO7, CSDE1, CTNND1, CUL3, CUL7, DNAJC19, DYNC1I2, DYNLL1, EWSR1, GAPVD1, GLS, GOLGA3, HADHA, HSPD1, HSPE1, KIF2A, KPNA2, LYRM4, MAPRE3, MAPT, MDH1, METTL14, MSH3, NPEPPS, NPM1, PACSIN3, PBXIP1, PC, PEA15, PIH1D1, PPFIA3, PPIB, PPP2R2A, PSMB4, SLC25A12, SLC39A10, SNX19, SSB, TRIM28, TRMT61B, UBQLN4, VCP, YWHAE, ZFYVE1, ZMAT2
Column: 41588_2025_2291_MOESM3_ESM.xlsx-Table_S18-Unnamed_9

Genes (48): ADAM10, ARHGEF2, ATE1, CCDC6, CDC23, CDK5RAP3, CUL3, DDHD2, DOCK4, DYNC1I2, EPHB6, EPPK1, EWSR1, EXD2, FASTKD4, FH, GGH, GLS, GRN, HECW2, HYPK, IARS2, ITIH3, MAPRE3, MAPT, MDH1, NDUFAF1, PACSIN3, PANK4, PC, PEA15, PGAM5, PIH1D1, PLCG1, PLEC, PPIB, PPP2R2A, PRKAR2A, PSMG1, RRAS2, SLC25A12, SPATS2L, SSB, THOP1, TMEM33, TRMT61B, VCP, VDAC2
Column: 41588_2025_2291_MOESM3_ESM.xlsx-Table_S18-Unnamed_10

Genes (37): ACAT2, AHSA1, ARHGAP1, ARHGEF2, BASP1, CARM1, CASP7, CISD2, CSDE1, CTH, CUL3, CUL7, DYNC1I2, ERLEC1, GAPDH, GDI2, GLMN, GLS, GOLGA3, GTF2I, HSPD1, HYPK, KIF2A, LYRM4, MAPT, MMAB, NAT10, NPM1, OPA3, PRDX2, PSMG1, SAR1B, STARD3, STIP1, TRMT61B, UBQLN4, YWHAE
Column: 41588_2025_2291_MOESM3_ESM.xlsx-Table_S18-Unnamed_11

Genes (33): ACAP2, ARHGAP1, ASAP1, CCDC6, CD40, COPG1, CUL3, EIF5B, GLMN, GLS, GOSR1, HDDC3, HDGF, HSPD1, KIF2A, LYZ, MAPT, MSH6, NDUFAF7, NPEPPS, NPM1, PGAM5, PPIB, PSMA4, RABEP1, SETD9, SNF8, STON2, TARS2, TKT, UBQLN4, VCP, VDAC2
Column: 41588_2025_2291_MOESM3_ESM.xlsx-Table_S18-Unnamed_12

Genes (29): ALG5, BTF3L4, CPNE7, CUL3, CUL7, EVI5, FAM114A2, GNL3, GOLGA3, GOPC, GTF2I, HSPD1, IPO9, LINGO1, ME1, METTL14, MGST1, MMS19, NGEF, NPM1, OLA1, OPA1, PACSIN2, PC, PLEKHA2, SSB, TMEM33, UBXN2B, UTRN
Column: 41588_2025_2291_MOESM3_ESM.xlsx-Table_S18-Unnamed_13

Genes (29): ACTR1B, ATE1, BAD, CTNND1, CUL3, CUL7, DNAJC19, GAPVD1, GNL3, GOPC, HADHA, HSPA12A, HSPD1, INPP4A, MAPRE3, MAPT, NAT10, NEK4, PACSIN2, PCLO, PGAM5, PIH1D1, PLCG1, PLEC, PSMA4, RPTOR, SARM1, SPATS2L, VDAC2
Column: 41588_2025_2291_MOESM3_ESM.xlsx-Table_S18-Unnamed_14

Genes (22): BASP1, CAP2, CCDC6, COPG1, CUL7, CUL9, EWSR1, GAPVD1, NEK4, NPM1, PACSIN3, PGM3, PIH1D1, PSMA4, RABEP1, SLC25A17, SPRYD4, STAU1, TMEM33, TRIM28, VCP, YWHAE
Column: 41588_2025_2291_MOESM3_ESM.xlsx-Table_S18-Unnamed_15

Genes (25): CHMP1A, CHORDC1, CSDE1, CUL3, CUL7, DIP2B, EPPK1, EWSR1, EXD2, HARS2, HSPD1, MAP1LC3A, METTL14, MTFR1L, NIPSNAP1, NOP58, OLA1, PACSIN2, PIK3C2A, PLEKHA2, RRAS2, SIRT5, TMX1, VCP, YWHAE
Column: 41588_2025_2291_MOESM3_ESM.xlsx-Table_S18-Unnamed_16

Genes (22): AHSA1, ALDH16A1, CCDC6, CUL7, EIF5B, EXD2, GRM1, MAPRE3, MAPT, MVP, NAT10, NEK4, OPA1, PBXIP1, PIK3C2A, PLEC, PRDX2, PSMB4, STAU1, TKT, TP53BP1, YWHAE
Column: 41588_2025_2291_MOESM3_ESM.xlsx-Table_S18-Unnamed_17

Genes (17): ARAP2, CCDC6, CUL3, CUL7, CUL9, DYNC1I2, LYRM4, NIPSNAP1, NPM1, NSFL1C, RALY, SNF8, SPATS2L, STAU1, TMEM106B, WDR6, YWHAE
Column: 41588_2025_2291_MOESM3_ESM.xlsx-Table_S18-Unnamed_18

Genes (18): ACOT8, CPNE7, CUL7, EIF4E2, EWSR1, GLMN, LIMA1, MRPL48, NDUFAF1, NIPSNAP1, NPEPPS, NPM1, SLC25A12, THEM6, TMEM33, TMX1, TRIM28, WDR6
Column: 41588_2025_2291_MOESM3_ESM.xlsx-Table_S18-Unnamed_19

Genes (19): AMT, CALU, CEP170, CWF19L1, DLST, EWSR1, GGT7, GOPC, HSPD1, METTL14, MTCH2, NPM1, PPIB, PRDX6, SAR1B, TARS2, WIPI2, YWHAE, ZMAT2
Column: 41588_2025_2291_MOESM3_ESM.xlsx-Table_S18-Unnamed_20

Genes (16): CUL3, FLCN, GLS, GRM1, GRN, HSPD1, HSPE1, ISOC1, MAPRE3, MAPT, PTPRF, RAB11FIP5, STAU1, TKT, TP53BP1, TRIM28
Column: 41588_2025_2291_MOESM3_ESM.xlsx-Table_S18-Unnamed_21

Genes (15): ARFGEF2, CCDC134, CEP170, CUL3, CUL9, DECR2, DLST, DPYSL4, GOLGA3, KCTD21, LIMA1, METTL14, MMAB, PPP2R2A, TRAF2
Column: 41588_2025_2291_MOESM3_ESM.xlsx-Table_S18-Unnamed_22

Genes (12): ATL1, COPG1, CXADR, EWSR1, HMOX2, MAPT, PCLO, PIK3C2A, PPIB, RALY, SNX27, TARS2
Column: 41588_2025_2291_MOESM3_ESM.xlsx-Table_S18-Unnamed_23

Genes (12): BASP1, DLST, EWSR1, GLMN, GSTK1, KCTD21, LRP4, NPM1, NSFL1C, RTN4, SSB, TRIM28
Column: 41588_2025_2291_MOESM3_ESM.xlsx-Table_S18-Unnamed_24

Genes (11): ARHGAP12, BASP1, EIF4G3, GLB1, GTF2I, MYO1E, NIPSNAP1, RCN2, RTN1, SNX27, YWHAE
Column: 41588_2025_2291_MOESM3_ESM.xlsx-Table_S18-Unnamed_25

Genes (10): CHUK, GDI2, GRIK2, NPEPPS, NPM1, NTM, PSMB4, SNX27, SSB, WDR6
Column: 41588_2025_2291_MOESM3_ESM.xlsx-Table_S18-Unnamed_26

Genes (8): ACTR1B, GAPDH, GRM1, NAT10, NPM1, TARS2, TP53BP1, YOD1
Column: 41588_2025_2291_MOESM3_ESM.xlsx-Table_S18-Unnamed_27

Genes (7): CEP170, ELP2, GLB1, IGFBP2, PACSIN2, STAU1, TRIM28
Column: 41588_2025_2291_MOESM3_ESM.xlsx-Table_S18-Unnamed_28

Genes (7): HMOX2, MTCH2, PLEC, PPIB, RALY, RTN4, UMPS
Column: 41588_2025_2291_MOESM3_ESM.xlsx-Table_S18-Unnamed_29

Genes (6): HSPE1, KIF5A, LRSAM1, PPIB, PRMT3, VPS4A
Column: 41588_2025_2291_MOESM3_ESM.xlsx-Table_S18-Unnamed_30

Genes (6): BASP1, CUL3, EWSR1, OPA1, PPP2R2A, THOP1
Column: 41588_2025_2291_MOESM3_ESM.xlsx-Table_S18-Unnamed_31

Genes (5): NPM1, PGM3, PSMB3, STAU1, ZMAT2
Column: 41588_2025_2291_MOESM3_ESM.xlsx-Table_S18-Unnamed_32

Genes (5): CEP170, EIF4E2, EWSR1, MAPT, VCP
Column: 41588_2025_2291_MOESM3_ESM.xlsx-Table_S18-Unnamed_33

Genes (1457): A1BG, AAMDC, ABCA2, ABHD14B, ABL1, ABRAXAS2, ACADM, ACADSB, ACE, ACHE, ACOT13, ACOX1, ACP1, ACP6, ACSL1, ACTA2, ACTN2, ACTN4, ACY1, ACY3, ACYP1, ADA, ADAM15, ADAM22, ADAM9, ADAMTS1, ADCYAP1R1, ADGRB3, ADGRE5, ADGRF5, ADH4, ADRA2A, AFAP1, AFM, AGRN, AGT, AHCY, AHNAK, AHSA1, AHSG, AHSP, AIDA, AIF1, AIF1L, AK1, AK2, AKAP12, AKR1B1, AKR1C4, AKR7L, AKT1S1, AKT2, AKT3, ALDH1A1, ALDH2, ALDH3A1, ALDH5A1, ALMS1, AMBP, AMDHD2, AMIGO1, AMIGO2, AMPD3, ANGPTL4, ANKMY2, ANKRD54, ANPEP, ANXA1, ANXA11, ANXA3, ANXA4, ANXA5, AOC3, AP1G2, AP2B1, AP3B1, AP3S2, APBB1IP, APCS, APEX1, APLP1, APOA1, APOA2, APOB, APOBR, APOC1, APOD, APOE, APOF, APOH, APOL1, APOM, APPL2, APRT, ARF6, ARFIP1, ARG1, ARG2, ARHGAP1, ARHGAP25, ARHGAP30, ARHGAP45, ARHGEF1, ARHGEF12, ARID4B, ARL2BP, ARSA, ARSB, ART3, ASAH1, ASPN, ASPSCR1, ASRGL1, ASS1, ATF2, ATG16L1, ATOX1, ATP1B2, ATP1B3, ATP2B4, ATP5PO, ATP6V1D, ATP6V1F, ATP6V1G1, ATP6V1G2, ATRN, ATXN10, ATXN2, ATXN2L, ATXN3, AXIN1, AXL, AZI2, B2M, B4GAT1, BABAM1, BACC1, BAG3, BAG4, BAG6, BAIAP2, BAX, BCAM, BCAN, BCAT1, BCAT2, BCHE, BCL2, BCL2L1, BCL7B, BCR, BDNF, BGLAP, BID, BIRC2, BLMH, BLNK, BLOC1S2, BLVRB, BMAL1, BMPER, BNIP2, BNIP3L, BOLA1, BRD2, BRD3, BRK1, BRSK2, BST2, BTD, BTN3A2, C19orf12, C1QA, C1QBP, C1QL2, C1QTNF5, C1RL, C1S, C2, C2CD2L, C3, C4BPB, C5, C7, C8B, C9, C9orf40, CA1, CA14, CA2, CA3, CA4, CA8, CACNA1C, CADPS, CALB1, CALB2, CALCOCO1, CALY, CAMKK1, CAMLG, CANT1, CAPG, CAPS, CASC3, CASP7, CASP9, CAT, CBLN1, CBLN4, CC2D1A, CCAR2, CCDC134, CCDC28A, CCDC50, CCDC80, CCN2, CCN3, CCS, CD109, CD14, CD163, CD209, CD274, CD276, CD2AP, CD302, CD34, CD38, CD40, CD55, CD58, CD59, CD5L, CD63, CD74, CD82, CDA, CDAN1, CDC123, CDC26, CDC27, CDC37, CDC42BPB, CDH2, CDH4, CDH5, CDH6, CDK5RAP3, CDKN2D, CEACAM20, CELSR2, CEMIP2, CEP170, CEP290, CEP350, CEP85, CERT1, CES1, CETN3, CFH, CFHR2, CFI, CGN, CGREF1, CHCHD10, CHCHD6, CHGA, CHGB, CHI3L1, CHL1, CHLSN, CHMP1A, CHP1, CHRM1, CIAPIN1, CIRBP, CIT, CKB, CKMT1B, CLASP1, CLEC14A, CLEC2L, CLEC3B, CLGN, CLINT1, CLIP2, CLMP, CLNS1A, CLSTN1, CLSTN2, CLTA, CLU, CMC1, CMIP, CNDP1, CNPY4, CNTN1, CNTN2, CNTN3, CNTN4, CNTN5, CNTNAP2, CNTNAP4, COCH, COL15A1, COL18A1, COL1A1, COL2A1, COL3A1, COL4A1, COL4A4, COL5A1, COLEC12, COMMD1, COMMD9, COMP, COMT, COPB2, COPE, COQ7, CORO1A, CORO6, COX5B, COX6B1, CPE, CPLX2, CPM, CPOX, CPPED1, CPQ, CPTP, CPVL, CRADD, CREBZF, CREG1, CRELD1, CRELD2, CRH, CRIM1, CRIP2, CRKL, CRTAP, CRYM, CRYZL1, CSDE1, CSF1R, CSNK1D, CSNK2A1, CSPG4, CSPG5, CSTB, CTBS, CTHRC1, CTNNA1, CTSD, CTSF, CTSH, CTSL, CTSS, CTSZ, CWC15, CXADR, CXCL12, CXCL14, CXCL16, CYB5A, CYB5R2, CYTH3, DAAM1, DAB2, DAG1, DARS1, DBI, DBN1, DBNL, DCBLD2, DCN, DCTD, DCTN1, DCTN2, DCTN6, DCTPP1, DCUN1D1, DCUN1D2, DCXR, DDA1, DDI2, DDX1, DDX25, DECR1, DEFA1, DENND2B, DENR, DFFA, DGCR6, DGKA, DGKZ, DHODH, DHPS, DIABLO, DKK3, DLG4, DNAJA1, DNAJA4, DNAJB1, DNAJB14, DNAJB2, DNAJB6, DNAJC21, DNAJC6, DNAJC9, DNER, DNLZ, DNM1, DNM3, DNMBP, DNPEP, DNPH1, DOC2B, DOCK9, DOK1, DPP10, DPP6, DPP7, DPY30, DSG2, DTD1, DTNB, DTX3, DTYMK, DUSP3, DUT, EBAG9, ECE1, ECHDC3, ECHS1, ECI2, ECM1, EDIL3, EDNRB, EEF1D, EFCAB14, EFEMP1, EFHD1, EFNB2, EGFL7, EGFR, EGLN1, EHBP1, EHD3, EIF2AK2, EIF2S2, EIF4B, EIF4G1, EIF4G3, EIF5, EIF5A, ELAC1, ELAVL4, ELN, ELOA, ELOB, ENAH, ENG, ENO1, ENO2, ENO3, ENOPH1, ENPEP, ENPP2, ENPP6, ENSA, ENTPD2, ENTPD5, ENTPD6, EP300, EPB41L5, EPHA10, EPHA2, EPHA4, EPHB4, EPHB6, EPHX2, EPPK1, EPS8L2, ERBB2, ERBB3, ERBB4, ERC2, ERCC1, ERP29, ERP44, ESAM, ESYT2, EVI5, EXOSC10, EZR, F11R, F12, F2, F3, FABP1, FABP3, FABP4, FABP5, FAM13A, FAM171B, FAM3C, FARSA, FAS, FBLN2, FBP1, FCGR2A, FDX1, FES, FGA, FGF12, FGFR2, FGR, FH, FHIP2A, FHIT, FIS1, FKBP1B, FKBP4, FKBP5, FKBP7, FKBPL, FLRT2, FLT1, FLT3, FLT4, FMNL1, FN1, FNTA, FOLH1, FOLR2, FOSB, FOXJ3, FOXO1, FOXO3, FRMD4B, FRZB, FSTL1, FUCA1, FUS, FUT8, FXN, FYB1, FZD8, GABARAP, GABARAPL1, GABRA4, GAD2, GAL, GALNT2, GALNT7, GAMT, GAPDH, GAS6, GBP1, GBP2, GBP4, GC, GCC1, GCHFR, GET3, GFAP, GFER, GFRA1, GFRA2, GGA1, GGCT, GGH, GGT5, GID8, GIGYF2, GIMAP7, GIMAP8, GIPC2, GIPC3, GLO1, GLOD4, GLRX, GLRX5, GLYR1, GMFG, GMPR2, GNAS, GNE, GNPDA1, GNPDA2, GOLGA3, GOLM2, GOPC, GORASP2, GOT1, GPC1, GPD1, GPI, GPNMB, GPR158, GRHPR, GRIN2B, GRK5, GRN, GRPEL1, GRSF1, GSN, GSTM4, GSTP1, GSTT2B, GUK1, GYS1, GZMA, HADH, HAGH, HARS1, HBQ1, HBZ, HCLS1, HDAC9, HDDC2, HDGFL2, HEXIM1, HGF, HGS, HIP1, HIP1R, HK2, HLA-E, HMBS, HMGCL, HMGCS1, HMOX1, HMOX2, HNMT, HNRNPK, HNRNPUL1, HPCAL1, HPGDS, HRAS, HRG, HS6ST1, HSBP1, HSD11B1, HSDL2, HSP90B1, HSPA1A, HSPA2, HSPB1, HSPB6, HSPG2, HTR1A, HTR1B, HTRA2, HYOU1, ICA1, ICAM1, ICAM2, ICAM5, ICOSLG, IDUA, IFI30, IFIT1, IFIT3, IFNGR1, IFT20, IGF1R, IGF2R, IGFBP2, IGFBP4, IGFBP6, IGFBP7, IGHMBP2, IGLON5, IGSF21, IGSF3, IGSF8, IL16, IL18, IL1RAP, IL6ST, ILKAP, IMMT, IMPA1, IMPACT, ING1, INPPL1, INSR, IRAG2, ISLR2, IST1, ITGA2, ITGA5, ITGA6, ITGAM, ITGAV, ITGAX, ITGB1, ITGB1BP1, ITGB5, ITIH1, ITIH3, ITIH4, ITIH5, ITPA, ITPR1, ITPRIP, IVD, JAM2, JAM3, JCHAIN, JMJD1C, JPT2, JUN, KAZN, KCNC4, KCNH2, KCNIP4, KCTD5, KDM3A, KDR, KHK, KIAA0319, KIAA1549, KIAA2013, KIF1C, KIF22, KIFBP, KIT, KITLG, KLK6, KLKB1, KRT14, KRT17, KRT18, KRT5, KRT8, KYAT1, KYNU, L3HYPDH, LACTB2, LAIR1, LAMA1, LAMB1, LAMP1, LAP3, LARP1, LAYN, LBP, LBR, LCN2, LCP1, LDLRAP1, LEO1, LETM1, LGALS3, LGALS3BP, LGALS8, LGALS9, LGMN, LHPP, LIFR, LILRB1, LMNB1, LMNB2, LMOD1, LONP1, LPA, LPCAT2, LPL, LPP, LRCH4, LRG1, LRIG1, LRP1, LRP11, LRP2, LRRC59, LRRN1, LRTM2, LSP1, LTBP2, LTBP3, LUZP2, LXN, LYAR, LYN, LYPLA2, LYVE1, LZTFL1, M6PR, MAD1L1, MAEA, MAG, MAN1A2, MAN2B2, MANEAL, MANF, MAP1LC3B2, MAP2, MAP2K6, MAP3K5, MAPK13, MAPK9, MAPKAPK2, MAPRE3, MAPT, MARS1, MATN2, MAVS, MAX, MB, MCEE, MCFD2, MDGA1, MDH1, MDK, MECR, MED21, MEGF10, MERTK, MESD, MET, METAP1, METAP1D, METAP2, MFAP3L, MFAP4, MFGE8, MGLL, MICALL2, MIF, MINDY1, MLLT1, MMP9, MMUT, MNDA, MOCS2, MORC3, MORF4L1, MORN4, MPHOSPH8, MPI, MPO, MPRIP, MRC1, MRI1, MRPL24, MRPL28, MSRA, MTDH, MTHFSD, MTPN, MTR, MTSS1, MTUS1, MYBPC1, MYCBP2, MYDGF, MYH4, MYH9, MYL1, MYL3, MYL6B, MYO6, MYOM1, MYOM2, MYOM3, MZT1, NAAA, NACC1, NADK, NAGA, NAGK, NAMPT, NAP1L4, NAPRT, NARS1, NBN, NCAM1, NCAM2, NCAN, NCF2, NCK2, NCLN, NCS1, NDRG1, NDST1, NDUFB7, NDUFS6, NEB, NECAP2, NECTIN2, NEDD9, NEFL, NEK7, NELL1, NELL2, NENF, NEO1, NEXN, NFASC, NFAT5, NFIC, NFKB1, NFKB2, NFU1, NFX1, NGFR, NGRN, NHERF1, NHLRC3, NID1, NID2, NINJ1, NIT1, NIT2, NLGN1, NLGN2, NME1, NMI, NMT1, NOMO1, NOS1, NOS3, NOTCH1, NOTCH2, NOTCH3, NPC2, NPDC1, NPL, NPM1, NPTX2, NPTXR, NPY, NRCAM, NRGN, NRP1, NRXN3, NSFL1C, NT5C, NT5C1A, NT5C3A, NT5E, NTRK2, NUB1, NUBP1, NUDC, NUDT15, NUDT16, NUDT5, NUMB, NXPH3, OCLN, OGA, OGFR, OGN, OMD, OMG, OPLAH, ORM1, OSBPL2, OTUD6B, OTUD7B, OXCT1, P4HB, PACS2, PADI2, PAFAH1B3, PAFAH2, PAG1, PAGR1, PAK4, PALLD, PALM, PALM3, PAM, PARK7, PARP1, PBLD, PBXIP1, PCBD1, PCBP2, PCDH17, PCDH7, PCDH9, PCDHB15, PCNA, PCOLCE, PDAP1, PDCD5, PDE1C, PDE4D, PDE5A, PDGFRA, PDGFRB, PDIA3, PDIA4, PDIA5, PDLIM5, PDLIM7, PDP1, PDXDC1, PDZD2, PEBP1, PECAM1, PECR, PENK, PF4, PFDN2, PFDN4, PFDN6, PFKFB2, PGD, PGM2, PHACTR2, PHLDB1, PHOSPHO1, PHYKPL, PI16, PIK3IP1, PIKFYVE, PITHD1, PKD1, PKD2, PKLR, PKN3, PLA2G15, PLAUR, PLCB2, PLEKHO1, PLG, PLIN1, PLIN3, PLPBP, PLSCR3, PLTP, PLXDC1, PLXNA4, PLXNB2, PMS1, PMVK, PNMA1, PNPT1, PODXL, PODXL2, POLR2A, PON1, PON2, POSTN, PPBP, PPIB, PPIE, PPIF, PPL, PPM1A, PPM1B, PPM1F, PPME1, PPP1CC, PPP1R12A, PPP1R14A, PPP1R2, PPP1R9B, PPP3R1, PRC1, PRCP, PRDX1, PRDX2, PRDX3, PRDX5, PRDX6, PREB, PRELP, PRKAB1, PRKAR1A, PRKAR2A, PRKCQ, PRKD2, PRKG1, PROCR, PROS1, PRTN3, PRUNE2, PSAP, PSIP1, PSMD1, PSMD5, PSME1, PSME2, PSMG3, PSMG4, PSRC1, PTEN, PTGDS, PTGES2, PTGR1, PTK7, PTN, PTP4A3, PTPN1, PTPN6, PTPN9, PTPRC, PTPRR, PTPRS, PTPRZ1, PTRHD1, PTS, PVR, PXN, PYDC1, PZP, QPCT, QSOX1, RAB10, RAB27B, RAB2B, RAB37, RAB3GAP1, RAB6B, RABEPK, RABGAP1L, RAD23B, RALY, RANBP1, RANBP2, RANGAP1, RAP1A, RAPGEF2, RASA1, RASSF2, RBFOX3, RBKS, RBM17, RBM19, RBM25, RBP1, RBP7, RBPMS, RCC1, RCOR1, RECK, REXO2, RFC4, RGCC, RGMA, RGMB, RGS10, RICTOR, RIDA, RIGI, RILPL2, RNASE1, RNASE4, RNASE6, RNASEH2A, RNASET2, RNF149, RNF31, RNF41, RNF5, ROBO1, ROBO2, RPE, RPL14, RPS10, RRAS, RRM2, RRM2B, RRP15, RTN4R, S100A11, S100A12, S100A13, S100A4, SAA4, SAFB2, SAMD9L, SAP18, SART1, SAT2, SATB1, SAXO6, SCARB1, SCARB2, SCARF1, SCG2, SCGN, SCIN, SCN2A, SCN2B, SCN3A, SCN3B, SCN4B, SCP2, SCPEP1, SCRIB, SCRN1, SDC4, SDHB, SEC31A, SEL1L, SELENOP, SEMA3G, SEMA4C, SEMA4D, SEMA7A, SEPTIN3, SEPTIN8, SEPTIN9, SERPINA1, SERPINA3, SERPINA6, SERPINB1, SERPINB9, SERPINC1, SERPIND1, SERPINE2, SERPINF1, SERPINF2, SERPING1, SERPINH1, SESTD1, SETMAR, SEZ6, SEZ6L, SEZ6L2, SF3B4, SGSH, SH3BP1, SH3GL3, SH3GLB2, SHC1, SHD, SHH, SHPK, SIAE, SIL1, SIRPB1, SIRT1, SIRT2, SIRT5, SKIC2, SLC12A2, SLC16A1, SLC1A4, SLC27A4, SLC39A14, SLC4A1, SLIRP, SMAD1, SMAD2, SMAD5, SMARCA2, SMC3, SMNDC1, SMOC1, SMOC2, SMPD1, SMPD3, SMTN, SNAP23, SNAP25, SNAP29, SNAPIN, SNCA, SNCG, SNRPB2, SNU13, SNX15, SNX18, SNX2, SNX5, SNX9, SOD1, SOD3, SORBS1, SORD, SORT1, SOWAHA, SOX2, SOX9, SPAG1, SPARC, SPARCL1, SPART, SPINT2, SPOCK1, SPON1, SPP1, SPRED2, SPRY2, SPTBN2, SPTLC1, SRP14, SSB, SSBP1, SSC5D, ST13, STAM, STAT2, STAT5B, STAU1, STIP1, STK11, STK4, STOML2, STX16, STX3, STX4, STX5, STX6, STX8, STXBP1, STXBP3, SUGT1, SULT1A1, SUMF1, SUMF2, SUOX, SUSD2, SUSD5, SV2A, SYT1, TAFA5, TAGLN3, TANK, TAP1, TAX1BP1, TBC1D17, TBC1D23, TBCA, TBCB, TBCC, TCN2, TCOF1, TCTN3, TDRKH, TF, TFRC, TGFB2, TGFBI, TGFBR1, TGOLN2, THRAP3, TIGAR, TIMP2, TIMP3, TINAGL1, TJAP1, TMED1, TMED10, TMED8, TMEM132A, TMEM25, TMPRSS5, TMSB10, TNC, TNFAIP2, TNFAIP8, TNFRSF21, TNFSF12, TNPO1, TNR, TNXB, TOMM20, TOP1, TOP2B, TOR1AIP1, TP53BP1, TP53I3, TPD52L2, TPK1, TPM3, TPP1, TPPP3, TPR, TPT1, TRAF2, TRAF3, TREM2, TRIAP1, TRIM21, TRIM24, TRIM25, TRIM5, TSC1, TSC22D1, TSNAX, TSPAN15, TSPAN8, TST, TTN, TTR, TUBB3, TXLNA, TXN, TXNDC5, TXNL1, TXNRD1, TYRO3, UBAC1, UBXN1, UFD1, UGDH, UHRF2, UNC79, UNG, UROD, UROS, USO1, USP25, USP47, USP8, UXS1, VAMP5, VASN, VASP, VAT1, VCAM1, VCAN, VCPKMT, VGF, VIM, VIPR1, VPS28, VPS37A, VPS4B, VPS53, VSIR, VSNL1, VSTM2B, VSTM2L, VTA1, VWA1, VWA5A, VWC2, VWC2L, VWF, WARS1, WASF1, WASF3, WASL, WDR46, WWP2, XRCC4, YWHAQ, ZCCHC8, ZFYVE19, ZHX2, ZNF830, ZNRD2, ZPR1
Column: 41588_2025_2291_MOESM3_ESM.xlsx-Table_S27-Unnamed_1

Paper: PMC12425806 (part 5 of 6)
